Paper: PMC6531810
Gene lists read by software from the paper's tables and supplementary files (Rummagene). Names were converted to human gene symbols, whatever the organism studied; row order is not kept.

Column: mmc1.docx-0-Primer
Caption: Multimedia component 1
Genes (11): PPIA HOXC8 UCP1 FABP4 HOXC9 PPARGC1A PRDM16 ZIC1 CITED1 TBX1 TCF21

Column: mmc1.docx-1-Primer
Caption: Multimedia component 1
Genes (9): ADRB2 ADRA2A ADRB1 ADRA1D ADRA2B ADRA1B ADRA1A ADRA2C ADRB3
